Paper: PMC11433732
Gene lists read by software from the paper's tables and supplementary files (Rummagene). Names were converted to human gene symbols, whatever the organism studied; row order is not kept.

Column: metabolites-14-00471.nxml-Table_2-Unnamed_0
Genes (6): CYP1A2, CYP2B6, CYP2C19, CYP2C8, CYP2C9, CYP2D6

Column: metabolites-14-00471.nxml-Table_3-Test_System
Genes (9): UGT1A1, UGT1A3, UGT1A4, UGT1A6, UGT1A8, UGT1A9, UGT2B15, UGT2B4, UGT2B7
